Paper: PMC13611854
Source: Rummagene, which extracts columns of genes from supplementary tables. Genes are given as human symbols even where the study used another organism, and not in the table's order.

Column: v1.xml-Table_2-Gene
Genes (8): CCL22 CTNNB1 AICDA CD3E ARHGDIB BCL2 CD19 CD22

Column: v1.xml-Table_4-Gene
Genes (10): AIRE ARHGDIB CTNNB1 CCR5 ITGB2 AICDA BCL2 ABL1 CD19 C4BPA

Column: v1.xml-Table_6-Gene
Genes (13): CCL22 CCR5 CTNNB1 AICDA BCL2 AIRE CD22 CD3E ABL1 ITGB2 C4BPA CD19 ARHGDIB
